Source: Rummagene, which extracts columns of genes from supplementary tables. Genes are given as human symbols even where the study used another organism, and not in the table's order.

Genes (98): ABL1 ANKRD26 ASXL1 ATG2B ATRX BCOR BCORL1 BLM BPGM BRAF BRCA1 BRCA2 BRIP1 CALR CBL CDKN1A CDKN2A CDKN2B CEBPA CREBBP CRLF2 CSF1R CSF3R CUX1 DDX41 DKC1 DNMT3A EED EGLN1 ELANE EP300 EPOR ETV6 EZH2 FBXW7 FLT3 GATA1 GATA2 GFI1 GNAS GNB1 GSKIP HAX1 HRAS ID3 IDH1 IDH2 IKZF1 IL7R JAK1 JAK2 JAK3 KDM6A KIT KMT2A KMT2B KMT2D KRAS LMO2 MPL NF1 NOTCH1 NPM1 NRAS NT5C2 PAX5 PDGFRA PDGFRB PHF6 PIGA PPM1D PRPF8 PTEN PTPN11 RAD21 RUNX1 SBDS SETBP1 SETD2 SETDB1 SF3B1 SH2B3 SMC1A SMC3 SRP72 SRSF2 STAG2 STAT3 TAL1 TCF3 TERT TET2 TP53 TPMT U2AF1 VHL WT1 ZRSR2
Column: 10238_2024_1297_MOESM1_ESM.xlsx-Sheet7-99_Genes_and_Their_Exonic_Sequences_Detected_by_Deep_Targeted_Sequencing

Paper: PMC10864580
